Source: Rummagene, which extracts columns of genes from supplementary tables. Genes are given as human symbols even where the study used another organism, and not in the table's order.

Genes (7): ADAR, AIM2, ALKBH5, CASP8, GAPDH, IFNG, TNF
Column: 12920_2025_Article_2301.nxml-Table_1-Gene

Paper: PMC12888611
